Source: Rummagene, which extracts columns of genes from supplementary tables. Genes are given as human symbols even where the study used another organism, and not in the table's order.

Genes (12): PECAM1, MYH11, RUNX2, CDKN2A, IL6, NOX4, NOS3, COL17A1, COL3A1, VEGFA, MMP2, IL10
Column: NIHMS1956501-supplement-mmc1.docx-0-Gene

Paper: PMC10843643
